Paper: PMC9263811
Source: Rummagene, which extracts columns of genes from supplementary tables. Genes are given as human symbols even where the study used another organism, and not in the table's order.

Column: mmc5.xlsx-Severity_Specific-GENE_Association
Caption: differentially active (with or without flux) or with opposite reaction directions among SNF clusters (**Data S3**)  Data S3. Group-specific and personalized FBA
Genes (5): AMACR, APRT, PNP, SLC27A2, SLC29A2

Column: mmc5.xlsx-Gene_prioritization-ID; mmc5.xlsx-Gene_prioritization-Gene_symbol
Caption: differentially active (with or without flux) or with opposite reaction directions among SNF clusters (**Data S3**)  Data S3. Group-specific and personalized FBA
Genes (26): CPT2, CRAT, DHFR, PNP, SLC16A3, SLC16A5, SLC16A6, SLC19A1, SLC22A1, SLC22A4, SLC25A11, SLC25A20, SLC29A1, SLC29A2, SLC2A11, SLC2A8, SLC2A9, SLC36A1, SLC3A2, SLC43A1, SLC43A2, SLC7A1, SLC7A5, SLC7A7, TYMP, UPP1
